Paper: PMC3263853
Source: Rummagene, which extracts columns of genes from supplementary tables. Genes are given as human symbols even where the study used another organism, and not in the table's order.

Column: 262080.f1.pdf-0-TEK
Caption: Figure S1. Network with down-regulated genes at both 5 min and 25 min post HCMV infection.Figure S2. Correlation of gene expression alterations measured by real time RTPCR and microarray.Table S1. Samples of protein interaction codes for Figure 1.Table S2. Genes activated by HCMV at 5 min.Table S3. Genes activated by HCMV at 25 min.Table S4. Genes enhanced by HCMV infection at both 5 min and 25 min  Click here for additional data file
Genes (5): ACP5 C1QTNF1 ELAVL2 PRKAR1A QPCT

Column: 262080.f1.pdf-1-KIAA0947
Genes (38): ADRA1A AMFR CASP2 CBFB CDC50A CDC5L CDK12 CLIC4 CNGB1 COL9A2 CPD DAPP1 ENG ETFA FEN1 FGFR1 FRMD1 FTL GLP1R GLUL HNRNPU IL4 MTNR1A PAFAH1B1 PAK2 PPT2 RAB1A RASGRP2 RNASE2 S1PR3 SCARA3 SELENOO SHC1 SOS1 SOX6 TARBP1 TJP1 VMP1

Column: 262080.f1.pdf-2-CALM2
Genes (40): ABCC4 APOH ARHGDIA ATL2 AVPR1B CHMP4B CT45A1 CYBRD1 DAAM2 DOK2 ELL2 HP1BP3 KCNC3 LOX MMP14 NKX3-2 NRG2 NSMAF PCDHGA1 PGAM4 PHF8 PPP1R7 PSMA1 PXN RAB6A RAG2 RASGRF2 RS1 SCUBE3 SEL1L SGCA SLC7A8 SOX1 TEX14 TINAGL1 TMED2 TRPC5 TXN ZNF155 ZNF43

Column: 262080.f1.pdf-3-IL1R1
Genes (47): ABRAXAS2 ANXA13 ARPC4 ASPH ATP13A3 AXL BEST1 CALM1 CANX CD209 CD55 CELF5 CYB5R3 EGR1 EHD2 FADS1 FBXO17 FUS IBSP IFI27L1 IL1RAPL1 KMT5C LRP6 LRRFIP1 MBP MIB1 MYO1G NMNAT3 NPR3 OTUD7B PCDHGB3 PRKAR1A PTGR3 RAP2A RNF170 RPS9 RUNX1 SCARB2 SMAD3 SORBS3 SRCIN1 TRAM1 TRIM26 UBE2H WDR1 YTHDF3 YWHAZ

Column: 262080.f1.pdf-4-ELAVL2
Genes (38): AP3B2 ARPP21 CCR5 CD52 CFAP92 CSRP3 CXCL14 CYP4F12 DHX9 DNAJC2 EP400 EPHA8 GNG12 GPX2 GRAP IL6ST INTS12 LAMP1 LMAN1 LMAN1L LMAN2 LMO2 MBNL1 MYH14 NRAS OTOA PCDHGB5 PDE8A POLR2D PPP4R1 PTPN12 PTPRS RBP5 SFTPB TFRC TMEM119 VIT YKT6

Column: 262080.f1.pdf-5-LOC90693
Genes (44): ADAM9 AMOTL1 ARID1B ARPP21 BLTP1 CPLX2 CR1L DCP2 DGKA DNAH10 FN1 GNAO1 GPM6B HOXA2 HSPB6 LIMK1 LOXL2 MAP2K2 MON1A PATJ PCDHGC3 PIKFYVE PLIN1 POLA1 PRKN PTGIS RAD51B SDHC SEC61A1 SERPINA1 SEZ6 SLC17A2 SLC34A2 STIL STX1B SYT2 TAF2 TGFBR2 TRPM1 UBXN10 VRK3 WWP2 XPNPEP1 ZNF235

Column: 262080.f1.pdf-6-GNB4
Genes (46): ACSS1 AHNAK ANKRD17 AQP9 ATP7A BTN3A1 CD276 CD44 CEP43 CLU COPA DAB2 DDX3X FOXP1 GNG4 GNS HAUS2 LDLRAP1 MAT2A MAZ MCL1 MPZL1 MUSTN1 NBR1 NEDD4L NFIB NNT OR1A1 PRRX1 QKI RAB5A RIN3 SAT1 SCARB1 SGSM1 SIPA1L2 SLC10A1 SRCIN1 STC1 TBC1D1 TEK TEX13B TFAP2B THBS1 TPP1 ZFP36L2

Column: 262080.f1.pdf-7-RPS4Y1
Genes (42): ABO ANKH ATP11A CALM3 CALR CAPN13 CAPRIN1 CCNB2 CD109 CDV3 CEMIP CLEC4E DCBLD2 DCUN1D1 DLGAP1 DLX2 EIF2S3 FGF5 GARNL3 HMGA1 IL1RN KRAS MAPK1 MAPK10 MID2 NASP NDE1 PCDHGA1 PCDHGA2 PCDHGB1 PICALM PLEC RASD1 RELA RGS13 RORA SCD SRSF1 TCF4 VAMP3 WNT6 ZNF621

Column: 262080.f1.pdf-8-PRR5
Genes (42): ADAMTSL4 APH1A ARHGAP1 ATP2B4 CHD3 CHST12 CLN6 COL6A1 CTBP1 CTNNA1 EGFR EIF4G2 EPAS1 ETV6 EXOC5 GATA4 GP6 GPR176 GTF2I IFT172 IL21 LENEP LILRB3 NRP1 OSMR PPFIBP1 PRB4 RPS10 SLC39A14 SLC7A4 SNX5 SORCS2 SOST SPEN SUPT16H TMEM116 TMX1 TNP2 TP63 TRUB1 USP37 YLPM1

Column: 262080.f1.pdf-10-PDE8A
Genes (39): ADRA1A ARPP21 ATXN2 BLTP1 CNGB1 COL9A2 DAPP1 DCP2 DGKA ETFA FEN1 GH1 GLP1R GPM6B IL4 LIMK1 NID1 PATJ PIKFYVE POLA1 PPP4R1 PPT2 PRKN PTPN12 PTPRS RAB1A RASGRP2 RNASE2 SELENOO SERPINA1 SLC17A2 SLC34A2 SOS1 STX1B TARBP1 TJP1 TRPM1 WWP2 ZNF235

Column: 262080.f1.pdf-11-RAD51L1
Genes (41): AHNAK AQP9 ARID1B CCNL1 CD276 CR1L CT45A1 CXCL8 DNAH10 DOK2 FOXP1 FRMD1 FTL GNAO1 GNG4 HAUS2 HNRNPU HOXA2 MAZ MON1A NFIB NRG2 OR1A1 P3H4 PGAM4 PHF8 PLIN1 RAG2 SEL1L SEZ6 SGCA SIPA1L2 SLC10A1 SOX1 SOX6 SRCIN1 STIL TBC1D1 TFAP2B TINAGL1 ZNF155

Column: 262080.f1.pdf-12-ATP7A
Genes (40): ANKH APOH AVPR1B BABAM2 CALR CCNB2 CLEC4E CLU DLGAP1 DLX2 EIF2S3 FADS1 GARNL3 IBSP IL1RN MAPK10 MBP MIB1 MID2 MUSTN1 NASP NEDD4L NKX3-2 PPP1R7 PXN QKI RELA RIN3 RNF170 RORA RPS9 SCARB1 SCUBE3 SLC7A13 TCF4 TEX13B TRPC5 TXN WNT4 ZNF621

Column: 262080.f1.pdf-13-SC65
Genes (43): ADAMTSL4 ANXA13 BEST1 CCN1 CELF5 CFAP92 CHD3 CHST12 CLN6 CRIPTO CSRP3 CTBP1 CXCL14 EGR1 ELAVL2 FBXO17 FOXK2 IFI27L1 IL1RAPL1 IL21 INTS12 KRAS LMO2 LRP6 LSM4 MYH14 MYO1G NMNAT3 NPR3 OTUD7B PRB4 PRR5 RAP2A RGS13 RPS10 RUNX1 SLC7A4 SOST SRCIN1 TNP2 TP53INP1 TRIM26 UBE2H

Column: 262080.f1.pdf-14-LOC38845
Genes (29): ADAMTS16 AP3B2 ARPP21 CCR5 CD86 CLSTN2 COMMD7 DNAJC2 EGFR ETV6 GATA4 GPX2 GRAP LLGL1 LMAN1L LMAN2 NRP1 NTRK3 OTOA RBP5 SNX5 SORCS2 TMEM116 TP63 TRUB1 USP37 VIT VPS53 YLPM1

Column: 262080.f1.pdf-15-RAD51L1
Genes (46): ANKH ANXA13 AP3B2 ARID1B AVPR1B BLTP1 CCNB2 CCR5 DLGAP1 DLX2 EGR1 ETV6 GATA4 GLP1R GNAO1 HOXA2 IBSP IFI27L1 IL1RN IL21 LRP6 MAPK10 MIB1 NASP NFIB NPR3 OR1A1 OTUD7B PDE8A PIKFYVE PPP4R1 RASGRP2 RELA RNASE2 RPS9 SCARB1 SCUBE3 SOST TCF4 TFAP2B TJP1 TP63 TRPC5 TRPM1 UBE2H USP37

Column: 262080.f1.pdf-16-DAPP1
Genes (48): ADRA1A APOH CHD3 CLN6 CLU COL9A2 CR1L CXCL14 DCP2 DGKA DNAJC2 DOK2 EGFR ELAVL2 FOXP1 GNG4 GRAP KRAS NEDD4L NKX3-2 NRG2 NRP1 PATJ PGAM4 PHF8 PLIN1 POLA1 PPT2 PRB4 PRKN PRR5 RAB1A RAP2A RORA RUNX1 SGCA SIPA1L2 SLC10A1 SLC34A2 SOS1 SOX1 SOX6 SRCIN1 TNP2 TRIM26 TRUB1 WWP2 ZNF621

Column: 262080.f1.pdf-17-ZNF155
Genes (22): AQP9 ATP7A BEST1 CHST12 CLEC4E CSRP3 FBXO17 GARNL3 IL1RAPL1 IL4 LMO2 MBP PTPN12 PTPRS RAG2 RIN3 SERPINA1 SLC17A2 SNX5 SORCS2 TARBP1 VIT
